Source: Rummagene, which extracts columns of genes from supplementary tables. Genes are given as human symbols even where the study used another organism, and not in the table's order.

Genes (295): DOCK3, ATP12A, BDP1, TM9SF2, ATE1, DSG4, VCPIP1, USP32, POGZ, ADK, NFATC3, FAM53B, LRRFIP2, ADGRL3, CAPN7, MYO5B, SLC27A2, KMT2C, COL4A1, RLF, MEF2A, GBP3, IMMT, GFPT1, DEPDC4, DNM1L, RASGRP1, AKAP12, ATP6V1D, SNX1, GPR107, DOT1L, DNAH12, DLAT, NF1, WDR33, USP46, GLG1, SLC43A1, UVRAG, TRPM6, RREB1, SLC16A5, TFDP2, TNFRSF11A, ZBTB11, ELMOD3, NPC1, CBR4, APBB2, KIF4A, MTA3, PTGR2, WDR7, R3HDML, VARS2, HCCS, PARP12, SLC41A2, ZNF280D, SNX4, COPA, PTDSS1, NDEL1, SENP7, SCEL, LRSAM1, TEC, PSMD11, NCKAP1, ABTB2, MRPS14, ASB7, PRKX, IMPACT, XRCC6, PLCE1, NVL, CCL19, SPATS2L, ALDH3A2, CFAP70, VEZT, ZNF37A, PDE6A, OPHN1, CUL5, ATM, YWHAQ, TGM5, ANK3, ALDH9A1, ZBTB2, DDAH1, PRKCI, SNTB2, GSTA4, RSF1, WDFY2, BIVM, ABTB3, ZNF410, VPS13B, SPAG1, OPA1, MBNL1, LRCH2, MBTPS2, CD2AP, TRIT1, GPR156, ACAA1, TMCC1, RXRB, WDR43, BLOC1S6, ADCK1, DPF3, LCT, RBBP4, DGCR2, CLK1, SHROOM2, NMT1, TMOD3, LMTK2, ITGA1, MEF2D, MED13, G3BP2, LHFPL6, SLC2A14, ENG, ZNF345, API5, FLOT1, NCOA2, TOP2A, SORBS2, KTN1, ATP10A, ZHX2, NDUFS4, UBE3C, DCAF5, NPLOC4, MXRA7, BCAS3, THAP8, ANXA4, SMC5, RAB11FIP3, FMO1, EHD2, MAP4K5, PLCD1, CHML, UBE2K, NLK, PROS1, KATNA1, TAF7L, WDR77, PPM1E, NOL4, OSGEPL1, OSTM1, NOSIP, FOXM1, CLASP1, CAPZA2, NPEPPS, FAF1, ZNF10, KLHL1, KLHL13, PRKD2, KCNK4, HOOK3, MSN, KLHL12, BUB1B, PTPRR, CCNL1, RPP30, SBNO1, CNOT1, TRIM33, DDX54, FBN2, ANKRD12, DPP8, MRPL30, THSD1, NFX1, FER, DENR, AHI1, PDS5B, KLHL22, LIMK2, MAP3K15, FAM117B, BAZ2B, STK32B, SPINK2, MARCHF5, PMS2, DIAPH2, CDK15, RCOR1, FNBP4, MYO1D, ENTPD6, GNB5, ATP8A2, FNDC3A, PARD3, KCNK13, UBAP1, CCAR1, CXADR, PHTF2, PHF20, EHBP1, COPS2, TTC8, PDK1, TRAFD1, ARID4A, RABGAP1, PRPSAP1, CD9, GDPD1, RIOK3, PTPRG, TRAK2, ART1, ZNF565, HAUS6, USP49, MARCHF4, TST, FMN2, CHPT1, BTNL8, SLC12A6, DROSHA, NDRG3, ARHGAP32, MCM8, RYR3, TMX1, FAR1, TSLIG1, GOT2, TRIP4, GPANK1, PRKDC, PAQR5, COMMD1, STARD10, XPO6, KRIT1, EPOR, TMEM165, PREX2, MRPS35, SORBS1, DLC1, PTPN1, CASP8AP2, MOB4, CYTH3, MID2, BRD7, MEIS2, SORD, STAG1, DYNLRB1, ACAP2, EXOG, PECAM1, PRC1, GIGYF2, NID1, UBE2R2, MRC2, NUP160, FBXO9, RNF128, DCP1A, RBBP8, PARK7, TFCP2
Column: nar_33_6_2032__complete_list_supp.xls-Sheet1-genes
Caption: [Supplementary Material]

Paper: PMC1074747
